Paper: PMC3818215
Gene lists read by software from the paper's tables and supplementary files (Rummagene). Names were converted to human gene symbols, whatever the organism studied; row order is not kept.

Column: pone.0079780.s003.xls-Sheet1-Table_S1_Primer_inforamtion
Caption: information listed at the National Center for Biotechnology Information (primer information is provided in **Table S1**)  Primer information. (XLS)  Click here for additional data file
Genes (5): CD36, DDAH2, GAPDH, HBA2, MYOG
